Paper: PMC7185143
Gene lists read by software from the paper's tables and supplementary files (Rummagene). Names were converted to human gene symbols, whatever the organism studied; row order is not kept.

Column: aging-12-102991-s002..docx-0-Gene_name
Genes (225): POC1A RUVBL2 ATAD2 MKI67 LMNB2 NEK2 UNG CIP2A CDCA5 HMGB3 NSD2 STIL BUB1B PARPBP RPA3 MIS18A CENPA SKP2 NCAPD2 SHCBP1 TUBG1 CDCA8 MND1 OIP5 ASF1B TPX2 DDIAS NDC80 ORC6 MCM8 CDC6 CENPW CSE1L TROAP CKS2 PSMC3IP RACGAP1 CKAP2 IQGAP3 CDC7 CCNB2 KIF18B TOP2A SNRPF PRC1 ANP32E RFC4 CKAP5 H2AZ1 CDC25C ECT2 KIF18A CENPO DTYMK CDK1 CENPE MELK SMC4 RAD51 WDHD1 UCK2 CDCA2 HAUS1 SKA1 DHFR CDC25A RFC2 PSRC1 RFC3 GMNN CCNA2 PPIH CENPK CDK2 KIF11 CHAF1A TK1 GINS2 NUP37 TCF19 MCM7 NCAPG2 HELLS E2F8 EXO1 CCT5 NUDT1 BORA PCNA CDCA7 RRM2 NCAPG SNRPC DLGAP5 HJURP SPC25 GGH CDC20 TUBB MCM6 CCNB1 DONSON ANLN BARD1 CDCA4 DTL EME1 SUV39H2 CENPN ORC1 FOXM1 JPT1 CBX3 TIPIN LMNB1 CKAP2L CENPM DSCC1 CCDC34 KIF4A MAD2L1 SGO2 LRR1 MCM4 HNRNPAB MCM3 KIF23 POLE2 SNRPD1 RAD51AP1 HMMR CENPU FBXO5 MCM2 NUSAP1 NCAPH TMPO PLK1 KIF15 FANCD2 FANCI TYMS KNTC1 RFC5 BLM CENPI DNMT1 BRCA1 ERCC6L EZH2 PRIM2 PRIM1 GINS3 VRK1 PIMREG PLK4 DEPDC1 PRR11 SKA3 CDCA3 SACK1D KIF20A KNSTRN MCM10 TRIP13 GTSE1 PAICS TACC3 BUB1 UBE2T ZWILCH CDT1 RRM1 ASPM RAD54B AURKA SPAG5 KIF2C UBE2C GINS1 DEPDC1B CENPF RMI2 CEP55 CHEK1 NUF2 CENPH DIAPH3 HMGB2 ZWINT SAE1 KIFC1 BIRC5 AURKB TTK FEN1 SMC2 MYBL2 RNASEH2A PTTG1 STMN1 POLQ PBK CDC45 NDC1 LSM5 CDKN3 RAD54L UHRF1 TIMELESS H2AX MCM5 PCLAF ZNF367 SPDL1 NEIL3 MTFR2 NPM1 SPC24 ESPL1 KIF14 KNL1 RMI1 BRIP1 CCNE2

Column: aging-12-102991-s001..docx-0-Gene_name
Caption: co-expression analysis of all ArrayExpress datasets and tumor only datasets with two KIAA0101 probes 202**5**
Genes (219): CHEK1 ORC6 MCM4 MCM6 HASPIN CENPH CDKN3 FEN1 USP1 POLE2 GINS2 NCAPG2 ERCC6L BUB1 CDCA3 CDC45 TYMS CCNB2 CDC25A CDK1 IQGAP3 POLA2 ANLN SPAG5 DUT TIPIN KIF18A DNA2 BARD1 CDC7 CENPI NDC80 DTYMK FANCD2 UBE2C RECQL4 CENPF MTFR2 PIMREG LMNB2 KIF11 ORC1 CENPN GINS4 BUB1B ASPM PKMYT1 DSN1 MKI67 PIF1 RMI2 RBL1 TMPO EZH2 H2AZ1 HJURP BLM NUF2 PRIM1 MASTL RRM1 DDIAS SUV39H2 GINS1 MND1 ATAD2 RFC2 KIF23 RACGAP1 WDR76 HMMR SNRPA FOXM1 TCF19 MCM2 NCAPH CENPO CENPU LIG1 RNASEH2A DHFR RFC4 MCM10 PCNA KNL1 TACC3 SKA1 KNSTRN DTL ASF1B HMGB2 RAD51 DEPDC1 SKP2 CDCA2 ESPL1 TRMU E2F1 GMNN MAD2L1 AURKB FANCA LRR1 POLE RAD51AP1 CKAP2L DSCC1 TRIP13 KIF4A CENPL CDC6 CSE1L RFC5 TROAP NCAPD2 CENPM TTK TRAIP FBXO5 SHCBP1 E2F8 KIF2C TPX2 CDCA8 MCM8 MCM5 GTSE1 SGO1 BRCA1 RFC3 E2F2 CENPK RRM2 ZWILCH RAD1 NCAPD3 MELK BRCA2 TOP2A NASP CDCA7 ATAD5 SPC25 CENPW UHRF1 HELLS CCNA2 EXO1 UBE2T TICRR PCLAF CDCA5 MCM3 SPC24 CCNF KIFC1 SMC4 RAD54B PTTG1 SKA3 OIP5 NSD2 KIF18B BRIP1 POLQ DEPDC1B AURKA NEK2 SAPCD2 CCNB1 TIMELESS CHAF1A PLK1 ECT2 CHAF1B MIS18A CIP2A WDHD1 HAUS8 DBF4 KIF14 CENPE PRR11 LMNB1 KIF20A DLGAP5 NCAPG PBK KNTC1 PSMC3IP CCNE2 BIRC5 CENPA RAD54L ZNF367 MYBL2 STMN1 CDC20 MCM7 ARHGAP11A PLK4 GINS3 CEP55 CDT1 SGO2 PARPBP TK1 SPDL1 PSRC1 CDC25C STIL NEIL3 ESCO2 FANCI PRC1 VRK1 ZWINT NUSAP1 KIF15
